Paper: PMC3868440
Gene lists read by software from the paper's tables and supplementary files (Rummagene). Names were converted to human gene symbols, whatever the organism studied; row order is not kept.

Column: v1.xml-Table_1-Human
Genes (8): DDX11, DSCC1, PARP1, SMARCAL1, TIPIN, WAPL, WDHD1, ZRANB3
